Source: Rummagene, which extracts columns of genes from supplementary tables. Genes are given as human symbols even where the study used another organism, and not in the table's order.

Genes (301): CFC1, SLC25A40, SNX24, ITGA1, GAGE12F, BIVM, CAMK4, BRCA2, IGF2R, TAS2R31, F2RL3, SLF1, PRPF19, CAMKMT, LOX, MS4A1, WDR17, TMSB4Y, KRTAP2-3, ICA1L, SCOC, CALML5, TRIM59, FOXD4L4, MGAT4A, POC1B, PUS3, GALNT13, SAFB, ACTR6, ANAPC5, CXCL11, PDCD11, LYZL1, JAM3, KRTAP10-3, SCFD1, MRC1, DENND1B, RAB28, IRAK4, ALYREF, ATR, TECR, HBA1, DSCC1, PHOSPHO1, HTR1B, NME6, LRIF1, KRTAP5-1, SRR, NAT14, ZC2HC1A, NBEAL1, THAP4, PF4, OR2T11, KRTAP5-2, ANKRD11, CGB8, SLC25A21, ANKRD37, KIF20B, IGLL1, QTMAN, HCAR3, HBA2, SPACA5B, KRTAP5-8, TFDP1, FUT4, GTF2H5, SCGB1C2, SLC5A3, KRTAP5-7, KIR3DL2, REL, ANKRD42, ANKRD49, LKAAEAR1, LCE2C, KRT81, CKAP2L, NAT8, KRTAP10-4, TRAPPC13, POLE2, CLEC3B, BBS7, GON7, STON1-GTF2A1L, LIN54, PRB4, ZC3H18, PSMD13, VCX, TEX15, RYR3, KRABD2, HTATSF1, ATP6V0C, ANKMY2, KIR2DS4, TMT1B, ZNF345, SAFB2, GGTLC1, GJA8, UTF1, OXCT2, GAGE13, OR14I1, XAGE1B, RAB3B, RAD23A, PRDM5, CSF3, SPNS1, UBC, H6PD, TCOF1, KRTAP12-2, SFTPA1, PARPBP, EGLN3, PRB1, KRTAP10-10, IGFALS, MT-ND2, NUCLEOLIN, KRTAP5-9, CCDC85B, KIR2DS5, APOC1, IL3RA, OR10G7, POT1, ARHGEF6, CFC1B, CENPE, KRTAP4-2, DDX55, S100A5, KRTAP4-7, GSTM1, KRTAP4-4, SSX1, MAP3K2, GLDC, KIR2DL2, FANCB, PEX3, ADAMTS3, VCX2, C1orf74, TRPC3, RNASEL, PIGS, ZSCAN12, MRPL52, UGT2B10, NIPSNAP3A, KRTAP9-4, SYNE3, NEBL, MND1, SCFD2, CGB7, TGIF2LY, SDCCAG8, ADAD2, PUS7, ATP8A1, PNN, CCL3L1, LARP7, TMEM106A, ELMOD2, SP7, ACADL, YPEL2, PDK1, MICU2, PTPRCAP, AIFM1, AQP7, KRTAP5-11, LTB, KRT17, POLK, DDX23, C7orf25, KPNA5, CYP4A22, KCNK15, KYAT3, RBMY1A1, CDK1, N4BP2, KDM3A, KCNA6, CDC37, BHLHE41, TLE3, GPR26, TRIM36, IQGAP1, BEX1, CCNE2, RBAK-RBAKDN, ZBED8, CD70, OR4F17, TTK, SPANXA1, NOG, HOOK1, MCUB, LHB, GNPDA2, LCE5A, TMEM144, KIR2DL5A, ACBD7, ODF2L, SFTPD, LCE2B, HILPDA, OR2L8, CFAP74, IL9R, SYT15, ODR4, LIN9, PITPNB, UGT1A10, BTNL8, SASS6, MTERF3, MAGEA2, CTAG1B, CA5A, LILRA1, NRIP3, PGA5, COMT, ETFDH, ZBED8L, OSGEPL1, OR1S2, CEP15, SAMD1, GRAMD2B, RPS4Y2, DUSP14, ALX1, KRTAP10-11, TBC1D23, KISS1R, PDCD5, TMEM67, HMGCL, ASMT, U2AF1, IQSEC3, LILRB2, E2F5, TCERG1L, SLC7A4, SIRPG, CDK11B, TEDC1, AQP12A, GSTT4, B4GALT1, IFNL3, P2RX2, TP53TG3C, LAIR2, RBP5, CTXN1, BMPR1B, PAM16, FXR1, ZNF536, GOLGA4, PFKFB3, BCAP29, HMMR, KIF5B, CD40, RPP40, PRIMPOL, KRT6C, SCIN, CSPP1, OR2M7, CCL4, TTLL7, SPAG11B
Column: 41388_2021_1680_MOESM2_ESM.xlsx-MSCV-significant-Genes_significantly_differentially_expressed_under_hypoxia_vs_normoxia_in_HEK293_cells_stably_expressing_the_empty_vector_MSCV
Caption: Supplemental Table S1

Genes (24): SOCS1, RAD23A, TECR, H2BC17, U2AF1, PIGS, PDCD11, PNN, FAM217B, KDM3A, TXNIP, PITPNB, ERLIN1, UBC, EGR1, LOX, JAM3, FOS, DDIT4, HTATSF1, PRMT6, MBOAT1, FXR1, RPRD1A
Column: 41388_2021_1680_MOESM2_ESM.xlsx-Hace1-significant-Genes_significantly_differentially_expressed_under_hypoxia_vs_normoxia_in_HEK293_cells_stably_expressing_HACE1
Caption: Supplemental Table S1

Paper: PMC7979542
